Paper: PMC13718768 (part 2 of 2)
Source: Rummagene, which extracts columns of genes from supplementary tables. Genes are given as human symbols even where the study used another organism, and not in the table's order.

Column: mmc3.xlsx-Table_S2A-gene; mmc3.xlsx-Table_S2A-gene_key
Genes (1885): RNF123 RAB2B PRKRA NOXA1 GLA CTPS2 KCNB2 TMCC3 DMGDH LPXN ROBO2 MARCHF9 BAZ1A DCTN3 ZMYM6 ASB14 UBQLN4 RAB18 KBTBD12 NOD1 FERMT2 NMD3 PRR5 STK33 SULT4A1 RABEP2 DDI2 RSAD2 MED25 FLRT1 SOX11 COL24A1 RFFL DNAJB4 ITM2C RAB15 UQCR10 SAT1 ABCB7 TRIM36 ALDH7A1 USP28 KIF13A MRPL16 CNNM3 AXIN1 RASL10A AJAP1 GSTP1 H2AZ1 DAGLA TAF11 MYO15B SLC16A6 ZNF696 ZNF444 CREB5 RFK ARHGAP12 UBALD1 VLDLR OSTM1 CNOT4 REV1 CMPK1 PCBD2 SFRP4 BRIP1 MPPED2 RAB8A SCAMP2 GTF2IRD2 ANKAR TMPRSS11D UBE2I CACNB3 MYO10 PID1 B3GALT2 LEKR1 GDF11 NOP53 DMTN AP5M1 KLHL17 ZNFX1 BMAL1 RFPL2 CXXC1 ZNF630 UBL5 FN1 MT-CO3 RASGRF1 MTUS2 PIP4P2 GTPBP1 PRR16 KLHL11 MEAK7 SHISA6 SGPL1 GPR180 AP1S2 CZIB SORCS3 ITPRID2 MAPKAPK2 IGF2BP3 KBTBD3 NBEAL2 TCEAL9 CLIC4 PSRC1 NDUFC2 CLSTN1 STXBP3 CENPH TMA16 MYRIP KIF21B EXOSC6 NYAP1 SLC44A2 PSMG3 BOC BUD13 PCMTD2 FAM53C TMBIM6 HS6ST2 RPL39L CFAP161 UQCC1 MPHOSPH9 ACE IPMK BACE2 ZNF10 PDCD5 SLC12A8 NKIRAS1 SLC25A53 ZMIZ1 RFWD3 PDIA3 PTPRC ZFTA EGFR YPEL5 DAG1 MLLT10 VDAC2 FBXL8 PRDM8 GAL3ST4 TBC1D10A JPT2 TXNDC12 KIF5B LRRC3B POLI ABHD13 ZNF511 GREB1 TSC1 CFAP36 PTPN18 ZNF550 WHRN CMBL ABHD17A MIB2 ALG2 FAM193A FNDC3B G6PD TAOK3 CFAP20 DST LAPTM4A USP1 TTLL3 TMEM234 PIK3CD DPYD MARCKS DDAH1 SLC6A8 DIAPH3 ZNF776 FKBP9 ALKBH5 BRINP3 SNRPF ADD1 TRERF1 ARHGAP42 TTBK2 DDX55 EHMT1 SGCZ MTMR14 QRSL1 ZNF449 LEPROT POLR2D NOSIP RBBP6 TMEM269 SPMIP2 ANKRA2 UBXN8 ZKSCAN4 SDK2 PDZRN4 AP5Z1 MAP3K14 TKT TMEM39B ASAH2B REL ADAMTS6 OCIAD2 TTC9 SKP1 ST3GAL3 L1CAM DTYMK APOBEC4 CATSPERG EFNA2 EIF4EBP2 TMEM138 PKIB RABL6 TSEN54 IQSEC2 RRAGD TLCD3A NEDD9 SEPHS2 CATSPER2 ZNF354B CPD MCAT SLC23A2 TMEM145 LRIG1 NOTCH2NLA NENF TTC23L THAP8 AMMECR1L PLEKHG1 RTL4 GPR135 TRMT112 ACOT13 RRP7A UTP11 FZR1 TRUB2 NDUFA13 LRRC4B CCDC142 ESRRB CCDC180 ZCCHC14 GCDH MAN1A1 MYLK CSK PTCH2 DNAH17 TMEM179B RRP8 RAB7B TIAM1 VRK3 VDAC3 LETMD1 SIN3A TSHZ1 RAB3IP SAFB2 ZCCHC18 ZNF350 PLRG1 CREB3 PPFIBP2 MAPKBP1 ZNF232 VAC14 THAP5 ZFAND1 CISD1 FBXO30 LRRC23 BLTP2 IFT25 AHCTF1 ERCC1 LRRC4C ENTPD7 HNMT HPCAL4 FAM135A NF2 NAA10 PELP1 STMN3 CORO2A NSFL1C FBXL12 TOP1MT ARVCF OSER1 TMEM150A COL25A1 MED12L NAIP IGSF9B ERN1 CKAP2 STK32B PIGC FBXO34 AMER2 HELLS DLK2 ZKSCAN8 CDAN1 SAMM50 QSER1 ETV5 DMAC2 CCDC32 VPS53 NLRC3 SCYL3 EMX1 MRPL30 MRPL58 NDUFA8 MTRF1 RNF20 ADGRL3 USP51 STMP1 ZFAND5 ARID3A MIGA2 ZNF544 RGPD1 ZNF844 SPEG DUSP19 PAGR1 MED24 MFN2 SLC12A6 STAC3 SYPL1 SEC31B SYNE2 PTPRB CNEP1R1 TAF13 FMN1 PALMD KCNG1 ZEB1 PSKH1 ZNF213 CALCOCO2 MRPL44 SMARCA4 SYNJ1 BZW1 MRPL57 PNRC1 SLC25A42 BTD ASIC1 CCDC81 METRN CTDSP2 COQ10B COMMD7 TTC33 KLHDC3 ZC3HAV1L CRELD2 MAN2C1 ALCAM NTAQ1 PROSER1 DACH1 SMIM12 MRPL14 TUFM GINS3 ADGRL2 ZNF585A INTS9 TMEM237 SMIM20 CCNDBP1 ATP2A2 ZNF460 JUN SLC15A2 SIK3 IDH3A CAMK2A HNRNPH1 EGLN1 ISCA2 SRP72 OTUD6B CPSF3 ADGRV1 ZNF559 DDRGK1 PLEKHA3 FSTL5 FGD3 ATOSB MAGOH PPP1R26 FRZB KPNB1 AASS NARF H1-10 JHY EP300 LIN54 MRPS18A CACHD1 NOTCH2 DHX33 MRPL1 CHD7 CYFIP1 CRLF3 TMEM134 SDHA RFX4 CBY1 TSPYL1 GNPTG DNAJB9 EBNA1BP2 MTHFD2 NOA1 NUDT9 ESRRA COX5A TMEM80 SPCS3 CYP7B1 LRRC69 MARK3 MAML3 PLEKHA8 SCN9A SMARCD2 GYS1 CFAP46 CRB1 TUG1 SH2B2 EFNA5 PICALM REEP2 KDM3A LRRK1 EHBP1L1 ASPSCR1 MPP1 MOXD1 GRIK5 RHBDD1 CHKB PRKCG FSTL1 MTA2 CACNG7 PEA15 SDF2 ISG15 CS DDX31 PGLS CLPTM1L PRSS12 TMED4 PSIP1 ATXN7L3B PALM ZSCAN5A NME6 WNK3 ZNF428 SLC1A6 SFT2D3 ATAD2 SCCPDH USP30 LIX1L B4GALT1 HEXB PPIL6 AP2A2 KHK IPO9 MRPL52 MAST4 ZNF316 ARPC1A ATG2A GLYATL2 ASB7 NEXN COG5 ROGDI JAM2 TP53I11 P3H3 DPP9 IER5L RHOT2 ZCWPW1 PDE4DIP MAP3K3 SIAE CCNJ CNPY3 RELL2 BCL10 SLC27A4 POU6F1 SLC31A1 NSMCE1 IRS2 KCNV1 ARID2 SPRY3 CACNB4 NEIL1 SLC6A1 TMEM41A SPRTN DCTN6 KDM7A THSD7B HNRNPA2B1 ZSCAN32 COQ7 SLC2A4RG ARAP2 INTS11 MATK EXTL3 INKA2 SPATA9 RNF141 TFB1M IBA57 ZNF485 SLC18B1 NSD1 RASGRP3 TMEM244 ABCA1 VIPAS39 GPR85 HSPH1 PTK2B CDK17 SELENOK MAP3K12 SCIMP COMMD4 MMS19 ZNF136 CDK16 RCL1 FBF1 DGKG SF3A1 DCLK2 DNAAF5 TRHDE SLC30A10 PMP2 U2AF1 GEMIN2 RIT2 CDYL2 BCO2 LRRC4 CCNE2 PRR14 KPNA3 LTBP3 TBC1D24 HMGN3 HMGXB3 TMSB15C ZNF264 COL5A2 SRPRB PDHB SLC13A4 ALDH8A1 DPM2 NUDT16L1 VCF2 PSMC3IP PIN1 TRIM46 GALNT3 DNAJA2 BIRC2 UNC45A OAZ2 SLC6A16 CRYZL1 NIPA1 GALNT7 MPG QARS1 RLIG1 CRAT STX1A FAR2 ATP6V0B TMEM175 AKR7A2 FGFR1OP2 NUBPL ATP2B3 ZMAT1 KRI1 ASIC2 OVGP1 ZNF624 SDHC ZNF717 ACD DPF1 FAM234A PARP4 SSR3 TMX1 KCNQ1 UQCRQ ZFHX4 ETFBKMT NUTM2E ATRNL1 RSPO3 FKBP11 PHKG1 KDM2B ZNF749 GGH EXOSC5 FANCA PTCH1 ARHGEF2 ADISSP OR1F1 SLC35G2 GNA14 CRELD1 TPST2 ANAPC13 HCN2 ARHGAP26 CAAP1 MICALL2 CORO1C BCL2 SACM1L CNN3 DGKB ELOVL2 GVQW3 UTP14A CYREN LACTB2 YDJC CCNYL1 NOP58 SLC16A9 DKK2 EIF4A1 LAMTOR5 SENP8 ALDH9A1 NECAB3 LIN28B TBC1D4 SIGMAR1 NRG1 MRPL51 PYROXD1 TMEM151B TRAM2 GSAP KREMEN1 RCN2 VMP1 SEPTIN10 TRIM13 TRIM37 CD36 SCARA3 PIDD1 CHMP3 POFUT2 GLRA2 SAMD5 ADCYAP1R1 SELENOT RPRM ZNF580 ALKBH4 ZSWIM9 PSMC3 ZNF280D NTMT1 NANS BRI3BP EARS2 EMC8 ZNF548 ARSB IFI44 MSI2 FANCD2 SHQ1 PPP1R16B PTGR3 MYL12B GPR63 BBLN H1-3 EED ABCB1 IKBIP NUDCD2 ZBTB20 FRMD6 ODAD4 MEGF6 SATL1 GPN3 UBAC1 DCLK3 PDHX CASP9 PPT1 NDRG3 RP2 LTBP1 PTPRZ1 SOX6 KIT TOR1AIP1 TMEM177 GPR39 CCDC137 BBOF1 TAF12 RAPGEF6 HSPBAP1 GLOD4 EPB41L1 MFAP3L ZFAND6 AP4E1 KIRREL3 PCSK5 GRIN2D SLC22A15 IFRD2 ASPH RPL27A CHST12 MED29 PCOLCE2 CPEB3 ATG9B PLGLB1 KMT5C ONECUT2 ANK1 DCDC2C UBE4B SSBP3 GOLGA7B SMCO2 CPT1A LYG1 VAMP2 NCLN SLC5A6 ACAD9 CCDC28B TOMM34 PBX3 ADARB2 ADORA1 TMEM106B NCSTN ATP5F1B HERPUD1 GCNA FAM107A TNPO2 TFAP2E ZNF658 PSMA1 BTG1 ZBTB49 BCOR YBEY FILIP1 PAXX IDNK PM20D1 HTRA1 PAQR4 PDZD7 NDUFA10 PAPPA BTG3 ELMOD3 KCNIP1 BBX LMBRD2 SOCS4 LRRC36 BAIAP2L2 FUCA2 COPZ1 GAB1 GPR137B PEX11A PAIP2B STK32A PTGFRN CLDN12 KCNN2 GCA TBC1D14 TSR2 SLA NRN1 LRRC17 PACRG KIAA1958 SP2 CDC34 NRAS DYRK2 FANCM PMEPA1 WWC1 PACS2 HAUS2 GPATCH1 FAM8A1 ZFPL1 ZNF830 TTC31 ZNF282 RAB35 SPTB SYT3 PIP4K2C KDM1A QTRT1 CASKIN1 SETD1A THSD1 GATC MMAB DHX57 GPX7 ZNF414 CPNE2 GREB1L PTPN13 LBH TOM1 MT-ND5 RPP30 INPP4B NFKBIA PDE9A GLI3 ITGA6 SELENOH TPTE2 MLIP TEFM LPCAT3 MISFA PATL1 ADI1 TMEM140 STAM2 KCNH2 SEC14L1 G3BP1 RBX1 DBN1 SUCLG1 METTL22 SNRPB YPEL2 EVA1C WDR13 MAP1A ASPM POMT2 GRTP1 RNPS1 PTPDC1 CYP51A1 GANAB ZNF273 CADM1 ZNF782 MRFAP1 GPER1 SNRNP40 MED12 SUB1 PLEKHJ1 ZNF470 RPL8 DYNLL2 DHX40 NUP155 TRAPPC1 ALPK1 ZFP69B GZF1 HACL1 MRPL27 POLDIP2 MDH2 FLRT3 SLC29A2 VCPIP1 DBR1 INPP5B NRP2 COL6A1 NCDN MPC2 ESR2 MFSD2B ANKFY1 RHOQ CHMP2A PLCH1 NECAB1 TM2D3 ADAM15 SPIRE2 LGALS1 THBS1 SMG9 TRIB3 RNF220 DIPK1B AK4 ETFB CAMK2N1 TPGS2 PPP2R5B SIGIRR GRIN1 JRKL LRRC27 ALS2 ZSCAN23 KAT2B EIF3L FGF2 SYCE2 BCAR3 LDB2 ABCF3 ANKS1A TET1 APMAP DNAJB11 PRKCA EIF4G3 EIF1AX TSPOAP1 WAC GLRA3 NAP1L4 PDXK WDR90 KCNIP2 YTHDF2 DTX4 PXMP4 LRFN5 GMEB2 RNF38 COX15 E2F6 IFT27 PLXNA1 CEMIP2 COL26A1 KIAA1671 SPATA17 RAE1 ZNF613 IL1RAPL2 MPLKIP SLC22A5 MEGF8 RFTN2 PDE3A TAS2R4 GET1 KCNN1 IMPDH1 CELF3 CHD8 WIPI2 UFD1 HYAL2 SERP2 RNF167 SIRT4 RAP2B PLK3 PRDM16 INTS14 BAG1 NTNG2 GNA11 ERRFI1 CASP3 CDH20 DAD1 MAP1LC3B2 POLR2M MAP7D2 DHRS7 PHF10 GSTK1 SLC25A43 ZBTB14 ZNF814 CCN3 BEX2 RNASEH1 XKR6 PPP1CB CDV3 PRUNE1 GSR SOX9 TANC1 DOCK1 PHEX PKNOX1 ATP5MJ MRPL33 YRDC KAT5 NDUFB1 FARP2 PRLR ZDHHC6 LRTM1 MAGEC3 EIF2B4 NDST3 NAF1 DCTN5 IGHMBP2 CNOT7 UGCG CALM3 TRAF3IP2 RAB40B PSPH STX3 PTPN5 USB1 TEX22 SF3B6 TRANK1 SVEP1 SLC35E1 DRC3 NDUFAF1 TRNAU1AP TPM1 CPSF2 ZNF500 PAX6 GFRA2 DUOX1 ZNF300 CCDC25 ALOX12 RAB29 BIN1 RASL11B ZBTB8B PHB1 NT5C TMEM248 ZNF506 MAPK13 EIF2S1 RYR1 PAICS TBC1D1 TRAF5 FN3KRP CACUL1 PNPLA6 GTF2H3 SLC26A11 MYO1E FLACC1 ZNF260 PDZRN3 PDE6B CAPN10 PLCL1 VWC2 ASPHD1 IVD MLF2 GPR137C TCHP DNAJB1 UBE2L3 GPN1 WDR41 NAT14 ALDH6A1 BAG2 DVL2 SPRED3 ATG4B ZNF267 MRPL47 CNIH1 NHLRC2 SFT2D2 RAN SLC25A26 MRPL37 CCND2 CNTNAP5 TRAP1 KATNIP PCED1A NSMF GREM2 HELQ DOCK11 AFG2B CRNKL1 MFSD11 UBE3B CARD18 EBF4 SNRPN BDNF PRRT2 KAT14 RORA ERCC6L PRH1 EBAG9 CSTB FECH CDC26 ARL1 SAMD10 OSBPL7 GJC1 TRIM11 MAST3 NAE1 ZNF219 H1-0 GCLC ARL6 FAM168B BEX4 POSTN LZTS3 ARL17B FIGN TXNL4A ATP6AP1 POU2F2 ARMCX2 PRPF19 WWC3 PRKD1 AP2A1 ADD3 RSPRY1 COQ5 PMVK FAM221A TMC7 TFAP4 VSTM2L AMOTL1 ARID5A ZFP69 ADAT2 COQ3 PIP5K1B RPL14 ST18 MOB3B CBX6 MLYCD YIPF4 SUOX ZNF699 DDX3X MAP3K10 NPC2 MRPL10 TTC6 JTB FAAH SPDYE3 EID2 RALYL EXOSC2 SCOC IDH3B DENND3 TDRKH SNUPN CACNA1H SEPTIN9 NFE2L2 GALNT16 M6PR SMOC1 ASNSD1 SPRY1 ARAF PDE12 MRPL42 CAMLG SPOCK1 TSPAN14 TTLL12 PATZ1 PARD3B CRHR2 LRRC20 EIF2S3 SASH1 GK AKAP8 SFPQ TSHZ2 RNF215 IQGAP2 CAPN14 SMPDL3A SANBR SEMA4A GLYATL1 USP43 GOT1 UNC5D PPWD1 SMAD5 RRP12 SMIM15 YJEFN3 FUNDC2 SPCS1 MACIR VSNL1 PRKAA1 PIAS4 WDR82 ZNF571 ST3GAL5 EFCAB6 PWWP3A NR1D2 VEGFA AKAP8L DHX15 SKI BPNT2 ZNF383 ARHGEF33 LASP1 CES4A ZBTB47 PLPBP TNK2 SAYSD1 ZCCHC2 BCL6 PKNOX2 MAP2K6 COX6A1 ERCC2 HOMEZ CDC7 KIAA2013 POLR3B MTMR8 LIG1 SLITRK5 MOSPD3 IFT122 TPMT TOM1L2 DIAPH2 ADCY2 ITGAV SGSM3 MSH6 SLC16A4 TMEM178A FAAP20 ZNF18 MAD2L2 LONP1 APOE WDR76 USP6NL NDUFA9 ABR MTHFD1 RAB21 BEAN1 TPD52 KLRG1 FAM171A2 GALNT2 EIF3B NEFL IGSF9 ZFP91 ESF1 ZNF26 BEND5 PPP2R5A THUMPD3 CIAO1 ZNF66 NBN RIOK2 KYAT3 TMEM218 NTN1 SEMA3E AGBL5 RNF6 ZBTB16 PPP2R2A SLC25A30 PHF8 RAPGEF5 SLC24A2 LSM14B CFAP68 STARD5 PIGH FAM50A ACSL6 POLG ZNF235 MYO1C CTBP2 MSI1 SLC30A4 RANBP3 DAPK3 GAN ANLN ADCY10 AMZ2 ATXN7L3 HMGN5 NDUFV2 CWC15 CCDC138 CMTR1 ARL2 CEP76 EML1 ARMCX1 KCNQ5 SLC4A3 POT1 SUGP2 SMIM18 FAXDC2 LMAN2 COL19A1 HDAC6 PPP1R3F B3GALNT1 AGA CFAP43 HNRNPA3 MAK16 EML2 PPCS ARL6IP4 CHIC1 NR1H3 MGAT3 MSRB3 ZBTB45 IRF2BP2 SLC35F2 MRPS35 RNASET2 RACGAP1 TUBG2 ZCCHC17 NFYC CEP120 BSG TEX9 HSPE1 EDEM1 BCL7A YPEL4 RSPH9 CCDC3 BRWD3 SLC7A11 PLEKHM3 WIZ ZNF713 LGI1 FANCI CUTC TCF3 UNC50 RABEPK PIGO SDCCAG8 QKI L3MBTL2 RPL36AL COPS7A OSBPL2 NPTXR DMPK MRI1 MRPL36 EMC4 PHKG2 UBXN11 TRUB1 SOX2 MCF2 PEAK1 ZBED5 GRIK1 ATP6AP2 GRAMD1A RNASEH2C RPL19 ZNF706 GGA1 RHOBTB2 PRMT1 PSMD3 CNOT8 NFIC PTCHD4 FIS1 USP46 VEZF1 DRAXIN UBE2D4 ZMYM4 SLC26A4 MIPOL1 ENO1 DNAH10 TPD52L1 BRAP MCUR1 PLP2 RAB26 ZMYM3 ACIN1 PATJ ZNF81 NPLOC4 GGCX PSMC2 ELF1 DENND5A RTL8C ATPAF2 TMEM266 MAN1C1 ARHGAP31 PABPC1 ARHGEF9 BORCS8 LIMD1 RECQL5 DDB1 UBE2S ADAMTS9 CUL4A ADAM28 PARVA TMTC2 ITGA3 ASNS ZNF22 SOD1 SAP30L TRMT2B CSNK1D ATP6V1E2 CENPK CHAF1A HVCN1 USP13 ZNF189 SMIM11 E2F4 ZFP62 ARSG RNF25 P4HA2 TBC1D17 CAPS2 NDUFB3 NEU3 SLC2A3 RBBP9 ZNF510 PALLD SNAPC5 CCNL1 HIF3A GNAZ THOP1 FNDC5 UBIAD1 NUP210L PPP1R8 PIWIL2 VRK1 POLE4 TBCD VDAC1 RAP1B AIMP2 ZNHIT1 MAP7 SETD1B ZDHHC1 STRADB MTCH1 PEX14 PP2D1 FBLN1 ASTE1 BCDIN3D EPHX4 ZNF160 GOLGA2 PHTF1 NSUN3 LYRM9 SYT7 IFT172 NUMB SH3GLB2 JMJD6 ARL15 ZNF674 NPHP1 TTBK1 PPP1R14C CCDC9 TLE5 MED17 PSMB6 SULF2 ZNF570 PSD2 BBS4 PRTFDC1 FPGT ZNF445 LTBP4 WRAP73 VSTM2B EHD1 ARSA RETREG3 AGO2 MAGI3 CATSPERE THAP3 EXOC3 CDCA7 GPRASP2 KIF22 FAM20B FAABTP SNRPG TMEM120A NAA60 PPOX PLXDC1 COX8A SNX11 NIPA2 CDKL1 RRM2B FAM124A FZD3 CFAP97 PALD1 DLEU7 TBC1D3D ZSWIM8 BRWD1 GTF3C1 MANF TAF4 ACACB TMEM254 GLCCI1 SEMA4C GTPBP2 UVSSA PML TCF7 HERC3 NDRG2 MYO18A SLC17A5 TBC1D10B ZNF777 KLF11 SLC25A1 ANGPT2 JAG2 MST1 CCDC117 SLC39A6 GABRA4 ELP1 CAMK2G XPO4 XKR7 DUSP6 MAPRE3 KMT5A BAX LRRC3 NBPF9 ZNF333 ATP2B4 HMCN1 TTYH3 VBP1 SF3B5 CRPPA NDUFAF5 TMEM219 NCAPD2 CHGB CFAP418 VAMP4 ZNF726 P4HB SRI RCBTB2 TRIP4 PRPS2 PPAN STYXL1 PRKD3 TMEM267 SLC6A17 CSMD3 SLC39A11 MAML2 OPCML CAMKMT ZSCAN1 AKAP13 DPY19L1 ACYP1 RAB4A BRCC3 YJU2B SLC14A2 EIF3M UXT UTP3 RHOJ ZMAT4 CIAO2A CIZ1 LAMC1 RIF1 MTIF2 ARHGAP15 RCBTB1 SDF4 FNIP1 RAB6B YTHDF1 MICU3 PABIR2 HYCC2 MGLL VCPKMT XPO5 FLNA HDGF ITGAE BCAR1 PHKA1 PHPT1 ZNF516 DNMT3A BARD1 MSTO1 SORT1 GFPT1 TAF1B DNAJB12 ADAM9 GPC5 TBC1D30 PRMT8 RUNDC1 TOR3A PIWIL4 GAD2 NARS1 GNB3 CNIH2 SLBP PSMC1 INIP IREB2 ALG3 CD320 CELSR3 DRAP1 PPM1E UCKL1 RILPL1 HIP1R PABPC1L ZNF285 BAZ1B BRINP1 PON2 HSF2 IQSEC1 GAP43 COMMD9 GPRIN3 TMEFF1 COX19 COMMD8 DNALI1 PACC1 PAQR7 LAMTOR3 GGA2 TNFAIP1 RASGRF2 CRACDL H2AZ2 MYL6B ITGA7 PET100 SNAP23 BLCAP ACTN2 RPL23A TMEM65 TWF1 GSTM3 DECR1 PEG10 NDUFS6 INSM1 NME1 ZFP28 COL23A1 JUND TMEM161A COX6C PYM1 ANKRD33B CNTROB HECTD3 NDUFS7 SETD4 MAPK3 UBALD2 TMEM47 CCKBR SREK1IP1 STK36 DLGAP3 WDR55 DHX30 TIMM10B TOX USP49 COQ10A MGAT5B COPE ZNF626 MDM4 MRRF CYB5A DENND6A ZNG1F BEND6 ADAR ATF5 MAK ZNF514 ABRACL GALNT17 CDH13 PLA2G15 BCL9L TRIM4 CCDC43 ANKDD1B CFAP53 PLAC8L1 SFRP1 TAOK2 SMIM7 TNC NADSYN1 HCFC1 METTL8 COPS8 CHMP6 GATAD2A

Column: mmc3.xlsx-Table_S2A-gene_original; mmc3.xlsx-Table_S2A-hgnc_symbol
Genes (1904): PAPPA ITGAE DDX55 VSTM2B TMEM138 MRPL1 NMD3 LACTB2 ACOT13 FLRT1 SPATA9 POFUT2 TDRKH SLC6A16 GANAB CRYZL1 LETMD1 MDH2 RAE1 NANS SRI RIF1 PAX6 BORCS8 QRSL1 NDUFB3 ATP5F1B AGBL5 NAE1 EFNA2 CBY1 SLC35E1 ZKSCAN4 COX8A INPP4B HMGN5 GPR39 NPHP1 KCNV1 SYT3 UBE2I CIAO1 LRTM1 FAM171A2 SAMM50 SLC4A3 RTL4 EIF3L CHIC1 ABR MRPL36 USP30 KBTBD12 CHAF1A YBEY CNOT8 DAGLA COG5 UBIAD1 PRLR CNOT4 PLEKHA8 ARHGEF9 PRKAA1 FLACC1 WNK3 OVGP1 SNRNP40 NFE2L2 ASIC1 GAL3ST4 ZSCAN32 DIPK1B TPTE2 RNASEH2C TMEM269 ZNF66 NCAPD2 HOMEZ ASTE1 C11orf96 MMS19 RRM2B SIAE LGI1 TMEM219 CCDC138 ITPRID2 ATRNL1 KBTBD3 ABRACL CMPK1 WIPI2 RAB4A NHLRC2 ZNF213 WRAP73 RHOQ SENP8 NOD1 STX1A EIF3M PHEX POU6F1 ZCCHC14 TSHZ2 ELF1 PATJ TBC1D17 LDB2 GPATCH1 SLC39A11 ARHGAP15 RASL11B GLYATL2 FAM135A MPG ROBO2 DRC3 DNAAF5 HCFC1 SMIM18 ZNF22 EMC8 AP2A1 PIN1 C1orf52 TSC1 FAM221A DAG1 CDC34 TSPYL1 VEGFA TRIB3 CYB5A MRPL47 CISD1 POLDIP2 JUND PM20D1 YDJC PCED1A KCNB2 SFRP1 ZNF726 SAYSD1 RNF123 PLXNA1 UBE2D4 DHX30 MLF2 AHCTF1 COQ10B SLC23A2 NECAB3 WWC1 CDK16 ENO1 RSPO3 IPMK COMMD7 ADGRV1 CTPS2 NFYC SUCLG1 UTP3 MRFAP1 CAPN14 DCTN5 ADARB2 MOXD1 TRAM2 NTN1 DCDC2C INTS9 GFPT1 ZNF658 BRI3BP CNTNAP5 UGCG TMEM254 RSPRY1 PID1 ALDH7A1 TMA16 FANCM ARAP2 TPST2 SETD4 ASIC2 MAP1LC3B2 GABRA4 SETD1A LRRC69 ITM2C DNAJB9 OR1F1 PSMC3IP TRNAU1AP ODAD4 CRHR2 SORCS3 BPNT2 SH2B2 PHF10 ZFP69B DAD1 RAP1B SLC29A2 TMEM266 POLR2M BCDIN3D CD36 TMEM106B HECTD3 CKAP2 CAPS2 GNAZ P4HB JMJD6 SRP72 DNAJA2 CACNB3 ADCYAP1R1 KMT5A UBXN11 RAB15 CACNG7 VWC2 KPNA3 ZNF613 WDR90 MATK NAT14 MISFA LRRC36 DNAJB4 KAT14 B3GALNT1 NOP53 RP2 ZBTB16 NDUFA13 TBC1D10A HIF3A ZNF782 CRELD2 POLR3B HVCN1 FAM193A STX3 TM2D3 BAG1 SH3GLB2 MAST4 TNPO2 IDNK OSER1 BRWD1 GJC1 MAD2L2 DIAPH3 ZNF706 FBXO30 MLLT10 VPS53 ZNF445 ARID5A GLRA2 PSMC3 ZNF444 LZTS3 BRAP BBLN CES4A DDI2 PACRG NEXN ERN1 ELP1 CHMP3 MAPK13 SPCS3 LRFN5 PALM EML2 NDRG3 CPNE2 MAPK3 LTBP1 YPEL4 NUDT16L1 NRP2 ADCY2 ARPC1A PDZRN3 QARS1 AMZ2 PDE3A PXMP4 SLC18B1 UCKL1 LRRC3B SMOC1 PPT1 ITGAV TAF11 ZNF273 IMPDH1 SNRPN ABHD13 BRIP1 CFAP418 FAM20B NSD1 BCL10 CSK MIB2 NBN ALG3 SPIRE2 CDYL2 SSR3 BACE2 RPP30 SLC30A10 TRIP4 NAA10 RNF215 PABPC1 MAN1C1 M6PR CZIB FIGN YRDC RAB29 MDM4 C11orf87 PARD3B CRAT SLC15A2 ZKSCAN8 CCDC43 GTF3C1 TTLL12 NTNG2 TUFM CCDC137 SGPL1 ACSL6 EHMT1 TRIM46 AKAP8 NDUFB1 BTG3 AP1S2 DPF1 SLC12A8 ATG2A IRS2 SNRPB ZBTB20 CORO1C SLC25A26 ZNHIT1 L3MBTL2 COPE RECQL5 CDV3 BBS4 MSI2 TMEM151B SAT1 PP2D1 RPL23A AKAP8L NRAS NEU3 IFT25 ZMYM3 H1-3 NPTXR CELF3 RASGRP3 SLC25A53 DCLK2 MRPL52 STRADB IKBIP KATNIP C19orf25 MLYCD TMSB15C ANKAR AGO2 ANAPC13 NDUFA8 PLA2G15 THSD1 ZNF18 SMIM7 NOXA1 ARHGAP31 TEFM BTG1 RHOT2 COX15 PATZ1 ZNF626 COPS8 TSR2 TTC6 GRAMD1A SLC39A6 SPDYE3 FANCI PEA15 FRZB PPP1R26 BCL7A DOCK1 TWF1 TMX1 CAAP1 EIF4A1 DKK2 ZNF717 BAZ1B FNDC5 OSBPL7 EXOSC5 FMN1 NARF HACL1 FAABTP FKBP9 EPHX4 ZNF383 SLC22A15 BRINP1 SLC7A11 BIN1 CPD JRKL PLGLB1 NCLN TBCD MAP7 BEND5 ACYP1 ZNF516 TRIM4 C1orf122 DUSP6 ESRRA ZNF26 ATP6AP2 MAST3 ASB14 PSPH SLC24A2 EMX1 SLITRK5 UFD1 THAP5 MYLK ADD1 ADAM28 GLOD4 PRTFDC1 CDC7 ADD3 ZNF500 FSTL5 CRLF3 PSMC1 GCDH EFCAB6 LAMTOR3 RSPH9 ITGA7 TKT KIF5B UQCRQ VRK1 TTBK2 CNIH2 VEZF1 KCNN2 PPP1R8 CSNK1D MFSD2B ZNF160 ZFPL1 RPL36AL GREB1 LIN54 IFT27 RSAD2 TSPOAP1 PDCD5 CHD7 INIP LTBP4 ARHGEF2 MEGF6 TAS2R4 IQSEC2 DOCK11 DACH1 TFB1M LIMD1 ITGA3 PWWP3A MEAK7 SERP2 ANKDD1B CXXC1 LAMC1 MAP3K12 KIT PPP1R3F PRPF19 MRPL51 FBF1 TRERF1 ZNF630 NAA60 MCAT ACE TMEM179B ZMAT4 SLBP PAQR4 CFAP68 COPS7A HDAC6 RPL8 PNRC1 ARL15 MPHOSPH9 TMEM150A TMEM80 ARHGAP12 STAM2 FAR2 WIZ REV1 REL WWC3 HYCC2 PRR14 LRRC3 IRF2BP2 P4HA2 DBN1 GTPBP2 EHD1 USP13 ACD SPRTN NOP58 SFPQ CNOT7 EXTL3 DMAC2 OSBPL2 UNC50 ATP2B3 SEPTIN10 NRG1 STK32A NPLOC4 ZNF559 YJU2B NDUFS6 HMCN1 GGA2 RUNDC1 MRPL42 TMEM218 PACC1 RASGRF1 PHB1 DUSP19 GSTP1 QSER1 RNF141 COX6A1 COQ10A PEAK1 MPPED2 CFAP97 GATAD2A EIF3B CNPY3 TMEM248 AK4 SAP30L TSPAN14 MTMR14 RILPL1 CCNE2 HS6ST2 DENND5A SLC35F2 MED24 PDE9A SDF4 C4orf33 SLC16A4 PELP1 GYS1 NTAQ1 MRPL27 APOE SEPTIN9 CATSPERG MYO18A COX6C PPFIBP2 VSNL1 TOM1 ABCF3 ZNF280D XPO5 CASKIN1 EML1 KLHL11 TCF7 TNC SLC27A4 EGLN1 IGSF9B PRPS2 ZNF550 UNC5D CFAP36 VSTM2L IQGAP2 TAF1B C8orf82 RNF220 PKIB NAP1L4 ZNF674 COQ3 TIMM10B PSD2 ZNF548 FAM168B ST3GAL3 TMEM41A BCO2 POLE4 BARD1 SNX11 ZBTB8B GLA CBX6 HSPH1 MANF CCNDBP1 P3H3 CPSF2 MRPL10 FERMT2 ZNF354B MAP3K14 CAMK2A DENND3 PCOLCE2 PTPN13 KCNG1 TOP1MT OPCML VLDLR TBC1D24 LONP1 ZMAT1 NSMCE1 H2AZ2 NECAB1 ZNF544 EBF4 GSR OTUD6B GTPBP1 ERCC6L LRRC4C RNPS1 GALNT3 TAF13 RASGRF2 PRDM8 LRRC4 CXorf38 NEDD9 PAXX FRMD6 PLEKHM3 SEC14L1 CEP76 C4orf50 FIS1 CLIC4 HNRNPA3 PLPBP CPEB3 EBNA1BP2 LASP1 BLTP2 LYG1 TMEM161A ASPM TBC1D1 SANBR ZNF713 KDM3A ZBTB49 ZNF814 GRIK1 SVEP1 NADSYN1 CFAP20 BAG2 FNDC3B DPM2 THBS1 TRUB2 DCTN6 SCN9A CTDSP2 CUL4A MYL6B FBXO34 DRAXIN SFT2D2 BSG ZEB1 SPRED3 LEKR1 PRR5 FANCA NDUFA10 TXNDC12 PLXDC1 SACM1L MAK16 ZCCHC18 EID2 CAMK2G CCDC25 CRACDL UBE3B PLEKHG1 CNIH1 LPXN TSEN54 C17orf58 CASP9 FILIP1 TTBK1 ARHGEF33 ZNF844 FAM50A FZD3 RFFL TRMT112 CCDC9 STYXL1 DGKG ALG2 MAML3 PROSER1 ZNF350 YJEFN3 CWC15 IDH3B COX19 RANBP3 SASH1 GPN3 PSMB6 PIK3CD JPT2 CFAP53 PLK3 CRELD1 MRRF SELENOT PHPT1 GRIN2D MAGI3 COMMD4 FN1 ETFB RHBDD1 IFRD2 DMPK AP5Z1 GGCX ZSWIM8 JTB ABCB1 QKI PKNOX2 SPOCK1 PATL1 PMEPA1 PLCL1 EDEM1 FZR1 SCAMP2 GPR85 LIX1L TRMT2B VAC14 BBX MPLKIP GOLGA2 GTF2IRD2 ZNF570 ZFP69 SCARA3 ARSG SELENOH DNAH17 PTPDC1 PDE4DIP WDR55 LSM14B ESF1 RIT2 GPR180 GINS3 RRP12 DNAJB11 NDUFS7 VCPIP1 MYO1C SPTB CHD8 MSI1 PSMC2 TPD52L1 NR1D2 MTUS2 ARL1 PLRG1 SYT7 TANC1 C12orf42 RPL39L CHMP6 PTGR3 FUCA2 PTPRZ1 E2F4 BCL6 ZNF264 CREB5 ZNF585A ESR2 AMOTL1 TUBG2 RAN EIF2S3 OAZ2 SDK2 C18orf32 RLIG1 MSH6 RBBP9 PIWIL2 ARHGAP26 GSAP CDH13 APOBEC4 CRB1 KRI1 GAB1 UTP11 ZCCHC17 ERRFI1 TOR3A RRP7A MPP1 IDH3A BTD SKP1 PTPN5 USP6NL IGHMBP2 SLC25A1 TBC1D3D THAP3 TRIM11 STK32B SOX6 PPIL6 SP2 ARL2 B4GALT1 NUMB ZNF777 GPRASP2 GRTP1 SORT1 TIAM1 FUNDC2 REEP2 ARSA ELMOD3 GVQW3 MAP7D2 PPOX SLC16A9 GRIK5 BDNF PDXK BRINP3 MRPS35 ETV5 CD320 CLDN12 POLR2D MMAB DHX57 CCN3 DDRGK1 ESRRB RORA UBQLN4 HMGN3 AP4E1 MST1 TFAP4 WDR41 PNPLA6 RRP8 UVSSA DLGAP3 INSM1 VAMP4 SLC6A1 RAB26 KLHL17 GNB3 MTIF2 ADAR IFT172 MTHFD1 GET1 DTYMK TRAP1 NIPA2 MAGEC3 ANKS1A UNC45A NDUFC2 ZNF333 BAZ1A INTS11 SELENOK KIF21B SNUPN NUDT9 SIK3 PPP1R14C ZFP28 TNK2 TOM1L2 MSTO1 CCDC28B RNF25 GREM2 MARK3 ATP6AP1 UTP14A PTCH2 PSMG3 POSTN SLC25A43 ZNF267 SLC6A17 KDM7A SLC2A4RG MYRIP NAIP GAD2 ZCWPW1 TTYH3 TRIM36 H2AZ1 DNAJB1 ATP6V0B PARP4 ARHGAP42 NOTCH2 MICALL2 PAGR1 COX5A COMMD8 SLC12A6 ELOVL2 GNPTG RAB2B KPNB1 GNA11 GSTM3 UBALD2 ADGRL2 SRPRB RNF6 PRRT2 FAAH ZNF506 ZNF285 ARMCX1 TCF3 HPCAL4 COL24A1 CCKBR INTS14 LEPROT STAC3 HSPE1 CCDC180 ZDHHC6 NARS1 FBXL8 MAN1A1 MRPL14 BAX HTRA1 SEMA4A PRR16 CMTR1 SOCS4 FAM124A ZNF414 VDAC2 PLP2 BZW1 EARS2 THOP1 JUN EP300 POLG MAK CIZ1 PRKCA TLE5 GAN ANK1 NEIL1 TMEFF1 SLC13A4 NPC2 COL25A1 ALDH8A1 SMCO2 PAIP2B UBALD1 COL5A2 IREB2 SPRY1 CYP7B1 MGLL KHK RASL10A STARD5 BCAR3 LRRC20 MED25 DPP9 NFIC ATOSB ADGRL3 FANCD2 NRN1 MAP2K6 TAOK2 RABEP2 PLCH1 EXOC3 DNALI1 ONECUT2 SNRPG HDGF ZNF749 FBLN1 RNF20 PPCS STK33 OSTM1 NDUFV2 USP51 ZNF699 CATSPERE CEMIP2 NT5C PDZD7 C5orf24 ANGPT2 HERPUD1 CIAO2A IPO9 NCDN HNRNPA2B1 TRIM13 CCDC32 DRAP1 SLC16A6 ANKRA2 GSTK1 ST18 ZNF470 MAP1A ENTPD7 ZMYM4 EED CDKL1 EIF1AX GLRA3 CPSF3 CMBL WDR13 CCDC117 BUD13 ERCC2 SNAP23 SLC30A4 CCDC3 SREK1IP1 MRPS18A EBAG9 NDUFA9 NUTM2E ZMYM6 TMPRSS11D PRMT8 SLC22A5 NME1 LAMTOR5 PSIP1 SLC2A3 CCNL1 LAPTM4A NUP210L BIRC2 LPCAT3 TPM1 STK36 PPAN LRRC4B LYRM9 PPP2R5A RELL2 PPP2R2A ZFP62 PABPC1L MED12 CDCA7 SIGIRR ACTN2 ADAMTS6 TMEM244 DYNLL2 RBX1 VIPAS39 ATXN7L3B H1-0 SEPHS2 PRMT1 CLSTN1 GREB1L KIF13A NOTCH2NLA QTRT1 SDF2 RAB3IP NF2 AKR7A2 MRPL44 PLEKHJ1 MIGA2 PCBD2 MAPKBP1 HSF2 CHST12 CSMD3 MCF2 PIAS4 NCSTN DVL2 ZNF449 MARCHF9 WDR82 TRIM37 HMGXB3 SSBP3 MCUR1 FLRT3 ARSB SF3A1 HNMT ZNF511 TPD52 COQ5 SFRP4 ALKBH5 PRKD1 RNASET2 GFRA2 SOX9 GMEB2 VDAC3 COPZ1 CDK17 WDR76 BCL2 XKR7 RYR1 METTL8 SMG9 KLF11 PRSS12 EHBP1L1 TET1 GLI3 COL23A1 AJAP1 ASNSD1 ACACB ALPK1 DDAH1 IQSEC1 SMARCD2 LMAN2 ARID3A BCOR PALMD COL19A1 GGA1 ADAM15 CHKB ZNF776 RPRM U2AF1 KMT5C SMPDL3A GALNT7 GOLGA7B CLPTM1L KCNQ1 SCCPDH YTHDF1 CELSR3 SLC44A2 NOA1 SLC31A1 OCIAD2 SAMD5 GLYATL1 ZFAND5 RHOJ PABIR2 ARID2 MICU3 GK CNN3 IGSF9 METRN SOD1 ZCCHC2 CYP51A1 KLRG1 MED17 SETD1B TMEM47 SATL1 RTL8C DHX40 UBL5 TCHP G3BP1 MRPL57 ARL17B DENND6A TMEM39B TMEM177 EVA1C COL6A1 SULF2 NDRG2 ZNF624 RACGAP1 ITGA6 DNMT3A PPWD1 PRKRA TPMT USB1 JHY COQ7 MLIP UQCC1 ADAMTS9 AXIN1 IVD SGCZ SPEG SLC26A4 DUOX1 LRIG1 GPN1 RNF167 PRUNE1 DHRS7 PET100 RHOBTB2 RALYL ARAF PTCH1 TSHZ1 FAM107A CCNYL1 ZNF10 SEMA4C TAOK3 METTL22 GLCCI1 ZBTB45 TPGS2 FARP2 C1orf54 RAB7B NIPA1 BRWD3 SOX2 CRPPA SCIMP FSTL1 TXNL4A ZNG1F LRRC17 ZFAND6 SAFB2 PRKCG ANLN BEX4 PMP2 PKNOX1 SLC26A11 PYROXD1 PTGFRN RCN2 NDUFAF5 SGSM3 TMEM175 SPRY3 EGFR EIF4EBP2 CTBP2 ALCAM RAB8A CDAN1 MTCH1 PTPRC TEX9 PPP1R16B PYM1 GAP43 PPP2R5B PTPN18 RBBP6 RAB18 HELLS YPEL5 CASP3 ASNS TMEM267 KDM1A SMIM11 TMCC3 CALM3 IER5L CENPH FAM8A1 ACIN1 ARL6IP4 SF3B5 TMEM65 PRDM16 ALOX12 PDE12 TMEM140 WAC KAT5 EIF4G3 POMT2 NR1H3 BLCAP RABEPK SYCE2 PIP4P2 ZMIZ1 CYREN LMBRD2 RNASEH1 ARMCX2 CFAP161 MAP3K3 NEFL KCNIP1 MAPKAPK2 YIPF4 EPB41L1 TOR1AIP1 SNAPC5 ZNF260 TMBIM6 ZNF830 FAM234A RCBTB2 PHKG2 THAP8 VRK3 DMTN ADORA1 PLEKHA3 TRAF5 NBEAL2 PSMD3 SLC6A8 TTC9 PALD1 DNAJB12 GPX7 MAML2 HYAL2 MYO15B RFTN2 SDHA VCPKMT SMAD5 NDST3 ATG9B HAUS2 ADCY10 PCMTD2 TCEAL9 LBH AKAP13 SPCS1 SULT4A1 SHQ1 TBC1D14 NTMT1 ZNF514 SDCCAG8 AP2A2 ATP2A2 CATSPER2 C12orf75 PICALM VMP1 NSMF PPP1CB ABCB7 ST3GAL5 INKA2 MGAT3 SPMIP2 FNIP1 PTCHD4 CADM1 ZNF428 PIP5K1B ASPH MFN2 NUBPL PDE6B DGKB UXT FGFR1OP2 ZFTA MRPL33 LGALS1 FGD3 SNRPF ETFBKMT USP49 DBR1 PIGH PTPRB GZF1 GCNA ZNF460 SEC31B UBAC1 MTHFD2 ZNF510 NME6 MOSPD3 RAB6B CNNM3 ALDH9A1 ZFAND1 UBXN8 ISCA2 BAIAP2L2 NLRC3 LIG1 TOMM34 TAF4 HELQ CCDC142 ATAD2 AASS CHMP2A HERC3 KIRREL3 ZNF235 ZC3HAV1L CALCOCO2 AIMP2 CDC26 TRHDE ANKRD33B TMEM120A TBC1D30 SDHC UBE4B MYO10 PIGC IGF2BP3 CAMKMT ZBTB47 MAP3K10 PTK2B HEXB COMMD9 CEP120 CFAP43 PARVA FN3KRP ACAD9 ZNF571 PBX3 CORO2A GTF2H3 ZSWIM9 TMEM178A ALDH6A1 CPT1A VDAC1 RCL1 SIN3A E2F6 CACNB4 TOX CCNJ SHISA6 BBOF1 TMED4 ARL6 CACUL1 COL26A1 ARVCF FLNA SCOC SAMD10 BEND6 SLC1A6 TBC1D4 DAPK3 GALNT17 SLC25A42 LIN28B KAT2B MTMR8 STXBP3 SPATA17 DTX4 FAM53C CACHD1 CAMK2N1 ZSCAN23 CCND2 SMIM20 CNEP1R1 TRUB1 JAG2 PSMA1 SOX11 SIGMAR1 NAF1 TLCD3A SLA TTLL3 EIF2B4 KIAA1958 ZNFX1 GPRIN3 SUOX PRH1 GDF11 PDHB CDH20 MAN2C1 FAXDC2 NYAP1 NUDCD2 HIP1R CS GALNT16 AMMECR1L THSD7B DNAH10 TEX22 KYAT3 ATG4B TTC31 SUB1 MPC2 PEG10 PIWIL4 PAICS MSRB3 FPGT YTHDF2 CRNKL1 HCN2 TTC33 MED29 GRIN1 KREMEN1 ABCA1 RAPGEF5 RPL14 MOB3B GOT1 KCNQ5 CSTB KIAA2013 ISG15 VBP1 BEX2 TMEM145 SIRT4 DHX33 BCL9L ASB7 XPO4 GPR63 SEMA3E TRANK1 RAB21 ZNF81 SYNE2 CHGB PDHX WHRN DLK2 MTRF1 MED12L MRPL58 MAGOH CUTC RABL6 MFSD11 KDM2B ALKBH4 RGPD1 H1-10 B3GALT2 RFX4 DIAPH2 TRAF3IP2 DCLK3 USP46 MYO1E ZNF136 LRRC23 CENPK HSPBAP1 GGH MTA2 POT1 PPM1E G6PD ADISSP SYNJ1 AGA PSRC1 AMER2 ASAH2B RRAGD TMEM234 GALNT2 NKIRAS1 PIP4K2C ERCC1 AFG2B RFPL2 VCF2 GCA ATP5MJ LRRC27 PLAC8L1 PHKA1 NUP155 GPER1 TP53I11 SFT2D3 RAPGEF6 ABHD17A LTBP3 DDX3X PAQR7 ADI1 SLC5A6 SMIM12 PGLS MRPL30 ZNF316 PACS2 PCSK5 SUGP2 L1CAM MIPOL1 DECR1 FECH VAMP2 IL1RAPL2 KLHDC3 PEX14 ZBTB14 SMIM15 DCTN3 GEMIN2 C11orf71 IFT122 ANKFY1 ASPSCR1 CAMLG BEAN1 HNRNPH1 SLC17A5 GPR137B IBA57 NENF EXOSC2 DYRK2 GATC ATF5 MACIR KCNH2 FGF2 TBC1D10B ZFP91 GCLC NBPF9 CYFIP1 RETREG3 ZNF282 GNA14 PDZRN4 IFI44 FBXL12 THUMPD3 RFWD3 C12orf43 RIOK2 MRPL16 CFAP46 MFAP3L MT-ND5 SKI BMAL1 SLC25A30 RFK PHF8 KIF22 GPR135 ALS2 TMEM237 ROGDI MAPRE3 USP28 C11orf24 ADAT2 RAB40B ZNF232 ZNF219 NOSIP KCNIP2 SLC14A2 TAF12 C9orf78 ZSCAN5A YPEL2 FKBP11 AP5M1 CARD18 POU2F2 CREB3 LRRK1 PALLD TFAP2E APMAP ZFHX4 MGAT5B PMVK INPP5B ZNF696 STMN3 KIAA1671 MRPL37 USP43 XKR6 DDX31 EFNA5 GPC5 RAB35 UBE2S CNTROB ADAM9 TRAPPC1 TNFAIP1 DLEU7 JAM2 DPY19L1 PDIA3 ZBED5 PRKD3 MEGF8 DHX15 TMEM134 BRCC3 DST MARCKS PML FAAP20 ASPHD1 ZNF580 PON2 CCDC81 NDUFAF1 NSUN3 DDB1 SYPL1 RCBTB1 STMP1 SCYL3 RPL19 PIDD1 MYL12B EXOSC6 NSFL1C EMC4 ATXN7L3 UBE2L3 ATP6V1E2 UQCR10 BCAR1 ATP2B4 SF3B6 TMC7 CAPN10 ATPAF2 MT-CO3 RNF38 ZNF189 PHTF1 KCNN1 RPL27A PSKH1 CACNA1H ZSCAN1 PHKG1 TMTC2 GPR137C ZNF300 DPYD SLC35G2 TTC23L PIGO PEX11A EIF2S1 POLI RAP2B BOC ZDHHC1 ZNF485 MRI1 USP1 TUG1 NFKBIA DMGDH SMARCA4
